Paper: PMC12124556
Gene lists read by software from the paper's tables and supplementary files (Rummagene). Names were converted to human gene symbols, whatever the organism studied; row order is not kept.

Column: pone.0307792.s005.xlsx-S4A-Unnamed_9
Genes (31): ABI3BP, ABTB3, ADAR, ATG2A, ATMIN, BCAT1, CBFA2T3, CCP110, CELSR1, DNAAF8, EBPL, EMC9, FAM171A2, FGFRL1, FOXO6, IFNL1, MACROD1, MTCL2, NLRP12, PKN1, PKP4, PLIN3, PPP6R2, RUNX1, SORBS1, SREBF1, SUSD6, TECPR1, TNIP2, TPM1, TSLIG3A

Column: pone.0307792.s006.xlsx-S4B-Unnamed_10
Genes (40): ABI3BP, ADAM33, ADAMTS12, AFAP1, ANAPC2, ATP1A4, BTBD6, CAPN11, CCDC137, CCP110, CMTM2, CNOT12, CNTF, CORO6, EIF2AK3, EPS15L1, ETV7, EXT2, FAM217B, FASN, FNTA, IRAK4, JUND, KDM2B, LYPD6B, MACROD1, MAP3K9, MLXIPL, NCKAP5, PATZ1, PCED1A, RD3, SH3YL1, SOX10, SPEG, SUPT5H, TIGD5, TOM1, TSPAN5, ZNF469

Column: pone.0307792.s007.xlsx-Sheet1-Unnamed_9
Genes (28): ABL1, ALK, APC, ARID1A, ARID2, ATM, BCL2, BCL6, BRAF, BRCA1, BRCA2, CDK4, CTNNB1, EGFR, ERBB2, FGFR1, FGFR2, FGFR3, JAK2, KIT, KRAS, MET, NOTCH1, PDGFB, PDGFRB, PTEN, RB1, RET
